Gene lists read by software from the paper's tables and supplementary files (Rummagene). Names were converted to human gene symbols, whatever the organism studied; row order is not kept.

Genes (17): COL1A1, SNAI2, MMP3, CXCL12, MMP9, TWIST1, CD34, CDH1, F3, SFRP1, GAPDH, MMP13, VIM, SNAI1, ABCC4, CDH11, TJP1
Column: 41467_2025_61842_MOESM1_ESM.pdf-1-mRNA

Genes (9): MMP9, SNAI1, CDH1, TWIST1, MMP3, SNAI2, TJP1, MMP13, VIM
Column: 41467_2025_61842_MOESM6_ESM.xlsx-Fig_5-mRNA_Expression_fold_change_from_GAPDH; 41467_2025_61842_MOESM6_ESM.xlsx-Fig_7-mRNA_Expression_fold_change_from_GAPDH_1; 41467_2025_61842_MOESM6_ESM.xlsx-Supplementary_Fig_5-mRNA_Expression_fold_change_from_GAPDH

Genes (6): CXCL12, SFRP1, CDH11, ABCC4, CD34, F3
Column: 41467_2025_61842_MOESM6_ESM.xlsx-Fig_7-mRNA_Expression_fold_change_from_GAPDH

Paper: PMC12304273
